Gene lists read by software from the paper's tables and supplementary files (Rummagene). Names were converted to human gene symbols, whatever the organism studied; row order is not kept.

Genes (5): ANXA7, APOE, ATP1B1, EYA3, POLR1G
Column: pgen.1009363.s004.xlsx-modules-MODULE_GENES
Caption: processes. M3 genes were enriched for autophagy-, immune system development- and histone modification-related processes (**S4 Table**)  Five functional modules in the context of hippocampal tissue networks.(XLSX)  Click here for additional data file

Genes (5): APP, CENPE, DCP1A, HSP90AA1, SMN1
Column: pgen.1009363.s004.xlsx-modules-Unnamed_2

Genes (5): ATN1, GEMIN4, HSPA5, HSPA8, TNIP2
Column: pgen.1009363.s004.xlsx-modules-Unnamed_3

Genes (5): BCAM, HSP90AB1, KAT8, RAC1, TP53
Column: pgen.1009363.s004.xlsx-modules-Unnamed_4

Genes (5): CDH1, LGR4, MTCH2, RNF4, UBQLN4
Column: pgen.1009363.s004.xlsx-modules-Unnamed_5

Genes (22): APOE, APP, ATN1, DMPK, EYA3, HSP90AA1, HSPA5, HSPA8, KAT8, MYC, NTRK1, PIN1, PPP1CA, PPP1R37, PTPN9, PVR, RAC1, RNF4, SEH1L, SNRPD2, TOMM40, UBQLN4
Column: pgen.1009363.s004.xlsx-GO_terms-TERM_GENES

Genes (19): APOE, APP, ATN1, ATP1B1, CDH1, CENPE, DMPK, GEMIN4, HSP90AA1, HSP90AB1, KAT8, LGR4, MTCH2, MYC, PTPN9, RAC1, RNF2, RNF4, TP53
Column: pgen.1009363.s004.xlsx-GO_terms-Unnamed_6

Genes (7): APOE, APP, CDH1, ERCC2, HSP90AA1, HSP90AB1, PTPN9
Column: pgen.1009363.s004.xlsx-GO_terms-Unnamed_7

Genes (41): ANXA7, APOE, APP, ATP1B1, CEACAM19, CENPE, DCP1A, DMPK, DMWD, ERCC2, FOXB1, GEMIN4, HLA-DRB1, HLA-DRB5, HSP90AA1, HSP90AB1, HSPA5, HSPA8, HSPB2, KAT8, MIPEP, MTCH2, MYC, NTRK1, PIN1, POLR1G, PPP1CA, PPP1R13L, PPP1R37, PVR, RAC1, RPS10, SEH1L, SIAH1, SIX5, SMN1, TK1, TNIP2, TOMM40, XPO1, ZMYND19
Column: pgen.1009363.s004.xlsx-network-SOURCE

Genes (33): ATN1, BCAM, CDH1, DCP1A, DMPK, EXOC3L2, EYA3, FOXL1, GEMIN4, HLA-DRB5, HSP90AA1, HSP90AB1, HSPA8, KAT8, LGR4, MTCH2, MYC, POLR1E, PTPN9, PVR, QPCTL, RAC1, RELB, RNF2, RNF4, RPS10, SIX5, SNRPD2, TOMM40, TP53, UBQLN4, YWHAE, ZMYND19
Column: pgen.1009363.s004.xlsx-network-TARGET

Genes (44): ADIG, AIF1, APOC1, APOE, BCL7A, CKM, CLPTM1, CSNK1G1, DMPK, DMWD, ERCC2, FBXO46, GCC1, GCKR, GIPR, GRP, JDP2, MACROD1, MRPL16, NCR3, NECTIN2, NKPD1, NOVA2, OVCH1, PCDHA4, POLR1G, PPP1R13L, PPP1R37, PVR, QPCTL, RMI1, SIX5, SNRPD2, TOMM40, TRAPPC6A, TRNT1, ZNF155, ZNF180, ZNF223, ZNF226, ZNF235, ZNF284, ZNF285, ZNF296
Column: pgen.1009363.s006.xlsx-TWAS_results_of_IGAP_and_UKBB-Hippocampal_tissue_prediction_models
Caption: databases to validate our results and successfully replicated 20/36 TWAS genes (S1 Text and **S6 Table**)  TWAS results of two independent data sets of GWAS summary statistics of AD.(XLSX)  Click here for additional data file

Genes (58): ANXA11, ANXA7, APOE, APP, ATN1, ATP1B1, ATXN1, BCAM, BEND7, CDH1, CFTR, DCP1A, DMPK, ERCC2, ERCC3, EXOC4, GEMIN4, HLA-DRB1, HSP90AA1, HSP90AB1, HSPA5, HSPA8, HSPB2, KAT8, MIPEP, MYC, NTRK1, PIN1, PKM, POLR1E, POLR1G, PPP1CA, PPP1CB, PPP1R13L, PPP1R37, PTPN9, PVR, QPCTL, RAC1, RELB, RNF2, RNF4, RPS10, SEH1L, SIAH1, SIX5, SMN1, SNRPD2, TK1, TNIP2, TOMM40, TP53, TRAPPC6A, TRIM25, UBQLN4, XPO1, YWHAE, ZMYND19
Column: pgen.1009363.s002.xlsx-PPI_network-GENE1
Caption: (prioritized AD-related genes) and 50 top-ranking neighbors based on network proximity (Fig 5A and **S2 Table**)  Genes in protein-protein interaction (PPI) network by network topology-based analysis.(XLSX)  Click here for additional data file

Genes (62): ANXA11, ANXA7, APOE, ATN1, ATP1B1, ATXN1, BCAM, BEND7, CDH1, CEACAM19, CFTR, CLPTM1, DCP1A, DMPK, DMWD, ELAVL1, ERCC2, ERCC3, EXOC3L2, EXOC4, EYA3, FOXB1, FOXL1, GEMIN4, HLA-DRB1, HLA-DRB5, HSP90AA1, HSP90AB1, HSPA8, HSPB2, KAT8, LGR4, MIPEP, MTCH2, MYC, NTRK1, PCDHA4, PIN1, PKM, POLR1E, POLR1G, PPP1CA, PPP1CB, PPP1R37, PTPN9, PVR, QPCTL, RELB, RNF2, RNF4, RPS10, SEH1L, SIX5, SNRPD2, SNX25, TK1, TNIP2, TOMM40, TP53, TRIM25, UBQLN4, XPO1
Column: pgen.1009363.s002.xlsx-PPI_network-GENE2

Genes (70): A2ML1, ANK2, ANKRD30B, ARL4C, BAHD1, BCAM, CACNB1, CARD16, CBLC, CD7, CDK19, CHRNA2, CKM, CLPTM1, COX6A2, CTF1, CTRB2, CYP51A1, DACT3, DMPK, DMWD, ELP3, EPHA1, ERCC2, EXOC3L2, FBXL16, FOSL1, GRAMD1C, GREB1, HAGHL, HLA-DRB5, KAT8, LRGUK, LTB, MTF2, NECTIN2, NKPD1, NLRP2, NR6A1, OR2A7, PCDHA4, PCK2, PEX39, PPP1R37, PRSS36, PTPN9, PVR, RSKR, SERPINA12, SIN3A, SIX5, SLC17A6, SNTB1, SSBP4, SULT1A3, TARBP2, TMEM126A, TMEM237, TOMM40, TRAPPC6A, TRIP13, YWHAH, ZNF155, ZNF222, ZNF223, ZNF226, ZNF227, ZNF284, ZNF296, ZNF546
Column: pgen.1009363.s007.xlsx-TWAS_results-Gene_name
Caption: sample overlap, and 25/36 genes were successfully replicated (qc < 0.05) (S1 Text and **S7 Table**)  TWAS results of the GWAS summary statistics from MTAG.(XLSX)  Click here for additional data file

Genes (54): A2ML1, ANK2, APOE, BCAM, CD34, CD7, CEACAM19, CKM, CLPTM1, CTF1, CYP51A1, DACT3, DMPK, DMWD, ELP3, EML2, EPHA1, ERCC2, EXOC3L2, GREB1, HLA-DRB5, KAT8, NECTIN2, NKPD1, ORAI3, PBK, PCDHA4, PKP2, POLR1G, PPIC, PPP1R13L, PPP1R37, PRSS36, PTPN9, PVR, QPCTL, RELB, RPL4, RSKR, SERPINA12, SIN3A, SIX5, SNRPD2, TOMM40, TRAPPC6A, YWHAH, ZNF155, ZNF221, ZNF223, ZNF226, ZNF284, ZNF285, ZNF296, ZNF546
Column: pgen.1009363.s001.xlsx-Results_of_TWAS_and_FOCUS-Hippocampal_tissue_prediction_models
Caption: at the 5% false discovery rate (FDR) threshold (qc < 0.05) (Fig 2B and **S1 Table**)  Results of TWAS and FOCUS.(XLSX)  Click here for additional data file

Paper: PMC7906391
